Paper: PMC5487866
Source: Rummagene, which extracts columns of genes from supplementary tables. Genes are given as human symbols even where the study used another organism, and not in the table's order.

Column: 12253_2016_Article_144.nxml--Unnamed_0
Caption: predicted to alter the amino acid sequence of the encoded protein (Tables 1 and **2**)  Mutations in type A and B3 thymomas and thymic carcinomasHRASSMARCB1STK11TP53CDKN2AFGFR3KITALKERBB4NRASATM
Genes (8): FGFR3, ATM, NRAS, ERBB4, ALK, KIT, STK11, CDKN2A

Column: 12253_2016_Article_144.nxml--Gene
Caption: predicted to alter the amino acid sequence of the encoded protein (Tables 1 and **2**)  Mutations in type A and B3 thymomas and thymic carcinomasHRASSMARCB1STK11TP53CDKN2AFGFR3KITALKERBB4NRASATM
Genes (11): ERBB4, KIT, NRAS, ATM, ALK, STK11, CDKN2A, FGFR3, HRAS, TP53, SMARCB1
